Gene lists read by software from the paper's tables and supplementary files (Rummagene). Names were converted to human gene symbols, whatever the organism studied; row order is not kept.

Genes (41): FDPS, CLDN24, BID, ARPC1B, FNIP1, DNAJB4, EBI3, AAAS, G2E3, ANK2, ADO, ADRM1, FAS, EIF4B, ARID2, FAF1, ERBIN, CRLF3, APPL1, DET1, CDK5, ANKRD1, EIF4G1, FZR1, CLTB, BSG, ACTG1, TEX47, EIF2S3, CLK3, DGKD, CLDN18, TSLIG2, CCNF, DYRK1A, BRMS1, EXOC6B, MUCL3, ASGR1, ERRFI1, CALML4
Column: jitc-13-3-s013.pdf-1-Unnamed_0

Paper: PMC11962812
